Paper: PMC6545159
Source: Rummagene, which extracts columns of genes from supplementary tables. Genes are given as human symbols even where the study used another organism, and not in the table's order.

Column: NIHMS1525995-supplement-4.xlsx-3_GeCKO_Z-score_gene-Positive_regualtor_gene
Caption: Z-score cutoff (|Z-score| > 2) in both screens (Fig. 1d, Supplementary Fig. 2c and **Supplementary Data Set 1**)
Genes (156): ATG3 EOMES PRKAG1 ERAL1 DUSP8 GFM2 IARS2 PTPN14 TRMT10A SMC4 GATA6 NDUFC1 TRNT1 VSTM2B CCDC184 KDM1A COA1 SMAD2 RPL11 NR1D2 CSF1 DNAJC24 MEPCE MED12 MLLT6 PCDH9 RBP7 ZCCHC2 MTFMT TEKTIP1 ETV1 RPL29 HOXD13 SMAD4 EP300 RPUSD4 PSMC6 ZMIZ1 PPP3CC REXO2 SHROOM1 KDM6A IPO8 DMAC1 ACVR1B ACVR2B MRPS22 CCNB1 MED13L OCSTAMP SERINC4 DAB2IP MADCAM1 POLG BAG6 NF2 HCCS DTYMK ELOA NDUFB10 L3MBTL3 TG TGFBR1 GMNC SCT NDUFB9 POU2F1 UQCRC1 ACVR2A BCR MTIF2 VRTN COQ2 SC5D GPR183 HDAC8 NDUFC2-KCTD14 TIGD4 MRPL17 PTPA DENND6B KIF19 UBA5 RGS21 KIFC1 MGA FOXH1 MIXL1 KIAA1958 DOLPP1 TAOK1 CHLSN UMPS MRM3 ZNF446 TACC2 LHX1 SHOC2 PET117 PSMF1 GATA4 SCRN2 TIGD3 NGRN TLNRD1 C6orf136 FARP2 PNLIPRP1 NR2C2AP HSF1 SUCO CCNF UQCRFS1 ZNHIT1 SOX17 MAPK1 CPAMD8 SUN5 SIN3B ZNF41 APOBEC3C SMG9 EHF SLC25A28 NUP188 CHRNE ATPAF2 COQ5 PCBP2 SCO1 ZNF644 SF3B4 CTDSPL2 ISCU LYPD6 MRPL50 DYRK1A USP14 RPL36AL TBP AFG2A OR8J3 SCYL1 RARA IBA57 CTNNB1 STAG2 CTHRC1 VIRMA DPH6 PPIH BTRC NAAA RCOR2 ARID4B BCS1L

Column: NIHMS1525995-supplement-4.xlsx-3_GeCKO_Z-score_gene-Negative_regulator_gene
Caption: Z-score cutoff (|Z-score| > 2) in both screens (Fig. 1d, Supplementary Fig. 2c and **Supplementary Data Set 1**)
Genes (282): TRIO HOXC13 CEP164 PAK4 PFN1 DBF4 COMMD2 USP17L15 MMUT PPIAL4E DET1 DMBX1 CRKL TSEN54 FBXO42 DPP9 CNOT6L SCAMP2 EXOC2 SBDS PBRM1 ANO1 SLC30A10 CCZ1 GASK1B RSF1 MAPK8 SELENBP1 SRP19 VGLL2 SERAC1 TEN1 CRH HMGN4 CNTN2 MSMO1 RPL30 MAP2K4 GPATCH4 SDR42E1 METTL26 MAP7D1 NETO2 OLFML2A DUS3L ARPC4 CTDNEP1 CCDC121 KIF13B HSPA1B SPATA22 SKIC8 ELMO2 COMMD3-BMI1 ATAD2 PPP4R2 MAPRE1 MCCC1 HNRNPA1 TADA1 YAP1 MPLKIP COMMD3 AGTR1 CSK IDUA CHRM1 TEX10 CLEC3B TAF5L CHRNB2 NOP16 DMPK SENP3 VSTM5 SMC1A PLEKHJ1 AP1B1 LKAAEAR1 CHAF1A BTBD9 SRPK2 MCM2 KAT2A SYT14 SOX2 ACTR3B CERT1 CCT2 EMC4 UPK1B RRH ENO2 RIMBP3 LILRB3 MRPS24 RPS27 PABIR1 AARS1 ZC3H4 E2F3 DNAL4 ADAM17 ENKD1 DRAM1 EPS8L1 TICRR TPBG SNX2 MAP3K1 SMARCC1 TMEM214 RAC2 HSBP1 TNS3 RAB19 MED7 OR6S1 TXNDC2 MED22 ZNF665 ACVR1 EIF2B1 OR1E2 GINS2 TMOD3 PLEKHA6 DESI2 MCRIP1 ITGB5 NCBP3 CHN2 ITPR2 TNFRSF18 SLC12A1 GLRB ZFP36 MAP3K7 MAP2K7 GLE1 FMO4 ARID1A FADS1 CLSTN1 SLA ZNF112 MRTFA STK11 SCAF4 HMOX1 ARID1B TMCC3 GMEB2 CD163 TDRD10 LHFPL4 TAB1 SRD5A1 MDFI CCDC6 MARK2 SPATA4 SPRY1 H2AC19 SERF1B NOS1AP DPYSL5 AK4 HSPA12B SDC3 SPIRE2 FAF1 NAA11 JUN PPP2R5E WTAP BANP MUSTN1 SS18 HSPBP1 PSMB7 SPATA31A6 C2CD4C RBPMS2 TMC6 PXMP4 AFMID ZNF462 LSM2 ZNF587B LTBP2 SNW1 HNRNPM ARPC3 KHDC4 LMF1 HPF1 SSMEM1 VPS29 NHLRC2 ZNF682 LHCGR GCDH DCP1B TMEM116 SCFD1 SUPT20H DIAPH3 SREBF2 HLA-A GON7 POU5F1 ZNF212 RPF2 GOLGA6L4 PTPN9 PRICKLE3 EED EDN2 B4GALNT2 HOXD10 ING5 NUMB SELENOT FERMT2 VPS45 NKX6-1 WEE1 C1orf54 MYO9B OAS2 NKX2-1 POU3F1 UPK3B SERF1A CNOT4 PTP4A1 PTDSS2 CCDC85B ABCE1 PTP4A3 OR10Z1 IL27 XPO6 HID1 CDCA4 GBX2 CROCC PAXX SPNS1 SIDT1 FAM194C DPF2 CBLL1 TJAP1 FNDC3B AEBP1 BNIPL DCAF7 DCAF11 PRPF19 SMARCA4 UTP18 SYBU ARHGEF17 RFX7 FBL PPP4C IFI27 BICRA CCDC178 COPRS FANCA PLA2G5 FAM227B RAD51AP1 ROMO1 METTL16 FEZ2 SACK1F PRSS38 CFAP57

Column: NIHMS1525995-supplement-4.xlsx-4_Brunello_Z-score_gene-Positive_regualtor_gene
Caption: Z-score cutoff (|Z-score| > 2) in both screens (Fig. 1d, Supplementary Fig. 2c and **Supplementary Data Set 1**)
Genes (583): TM9SF2 GCFC2 ASH2L GSK3B PIGA SEC23IP ARF4 LYRM7 ANGPTL4 TAOK1 DERL2 RANBP1 APH1A NUP58 MTG1 USO1 FAT1 ABHD12B SLC25A36 PHF21A BCS1L TRAPPC12 TPP2 CANT1 CHD1 LMAN2 GSKIP IZUMO1 ZNF778 ARMC7 KEAP1 BPTF GSC PRRC2A IPO9 BICRA ELOA GTF2I CGGBP1 TMEM154 SMAD4 DNM2 SOX17 KDSR MLEC SP4 MMP14 TMED7-TICAM2 RPP21 XPNPEP3 SERPINA1 MYCBPAP NEURL2 RPL11 APC GTF2E1 GIGYF1 AMD1 FOXH1 NOB1 NDUFB9 MED12 GPR132 MTMR14 RBM15 RASAL3 CIMIP2C SCGB1C2 ETV4 BCR SIN3B ATP6V1B1 ATP5F1B PTPN14 DPM1 U2SURP MT1A ZFR PPM1F CFAP53 F11 ADRM1 MIA2 CCNQ NAE1 CHCHD1 INTU UCHL5 GCLC MRPL27 BRWD1 CD3G CES5A PSMB5 MED19 PES1 UBR4 ABCG1 RBM17 RPF1 LARP1 NUP85 COG1 MPDU1 UFL1 FBXW9 EIF2D SPTLC1 SIRAL1 GFPT1 HEATR3 POLR3D OVOL3 MMS22L MICAL3 SELENOI EMSY DOLK LRPPRC KMT2A FMNL3 SCGB1C1 SMAD7 SSRP1 OR12D3 UQCC1 PUS1 AZIN1 IPO7 TSHZ2 GPHRA ZSWIM3 SKIC8 TXLNA TRMO TRAPPC1 NUMBL GET4 METTL14 NOTCH4 RRAS CHP1 GOSR2 DDRGK1 H4C5 RIC1 PPM1B SURF4 MAGEF1 REPIN1 ELAVL1 UBR7 MIPEP MED25 TFAM PDIA6 PAGR1 UGGT1 SRSF6 HINT3 TMED9 INTS12 STAG2 ARMH3 SBDS MAPK1 SYVN1 SLC33A1 RARA MED10 COG7 PPT2 NOSIP PAN2 DPH2 GRIN3A MAU2 GATAD1 LSM8 TRIML2 MTA1 YTHDF2 AARS2 PGLS LCMT1 TELO2 NCOA1 PPP1R26 TFIP11 KMT2D CCNT2 EAF1 COG4 FTH1 EXT1 HDAC2 ODR4 CUL5 GET3 NME3 PSMD13 GATB EIF4A1 MRPL11 WDR89 INPP5K FSHR CCER1 CCDC82 OTX2 NR1D1 OSGEPL1 OR2T2 IL11RA SENP3 DNAJC24 CC2D2B DPM3 PSMA4 SERPINB4 RARS2 TPI1 TRAPPC2L SINHCAF KDM2A PSMG1 SSBP3 SLC35B4 EIF4G1 UNC50 CARD6 PSMD12 POU2F1 ALG3 SUCO CLPTM1L GCN1 DHX29 UFC1 PSMB6 CARNMT1 NSUN3 RC3H1 ELOVL6 CAPN15 PELO PLAC9 KDM1A NXT1 PUS7 TNFSF8 ERAL1 NUP37 METTL3 NDUFA11 TEF RGP1 HSPA14 COPE ZNF852 ZBTB14 UROC1 B4GALT7 HENMT1 RALGPS2 ANAPC11 IPO8 CSNK2A3 PDS5B DHRS2 TAMM41 ARL5B METTL16 EOMES VRTN TTK MIB1 ZFP91 DOLPP1 GLCE ISYNA1 PPP2R1A SYCP2L CRNKL1 PTAR1 TAF1B OR9Q1 TRA2B BAHCC1 ERCC4 TGFBR1 OSTC MRPL41 ATXN1 SPATA21 GTPBP10 RCOR2 CAB39 ST3GAL2 ATP5F1C UFSP2 TGIF1 TRAF3IP3 SESN3 MON2 DAXX PRKDC TCF24 BEND3 BCKDK CAMK1D MRPL48 RAB15 CD37 NDUFAF7 SENP2 LCE3D SLC35B2 DPH6 MVP OR52A5 DPH1 BAIAP2L1 PCDHGA11 ETV1 TRIT1 RAB40C GSX1 GLIPR2 CTDSPL2 CDK13 ALG8 TRAPPC11 MOGS KIF27 PIP5K1A ACBD4 TRAPPC13 SEC23B PTMA NR1H4 COX5B GPATCH2L KDM5A BCLAF3 EPRS1 CNIH4 C6orf89 MRPS17 CHCHD5 RPL10 ZMYM2 TRIM24 TOMM70 POU6F1 B3GALT6 PPM1A TARDBP ACVR2B SERTAD1 ZNF99 ZC3H10 PSMG2 CTNNB1 TNRC6B STRN3 ATN1 ZNF236 PCBP2 INPP5D NCSTN PPP2CA NUBPL EHMT1 UBA5 DARS2 B3GAT3 YY1 EXTL3 CPNE9 CSMD1 RAB23 PRKCSH CMTR1 CWF19L2 FKBP1A RPL29 CXCL1 SMAD2 PA2G4 FBXW11 SMG9 DAZ3 COL17A1 COPG1 MTERF1 HS2ST1 MCOLN1 WDTC1 MYH1 YARS1 FITM2 ALG9 PAXIP1 VLDLR SZT2 STRAP UBA2 SHOC2 GPAT4 C19orf25 TMEM14C CCDC124 ZNF385B MPHOSPH8 EIF3M RAB6A CRISP1 CTR9 ACVR1B PSMD2 RNPS1 GGTLC1 MORF4L1 ZNF433 L3MBTL3 DDOST TOX4 GPHRB DUSP10 TOP1 OGT ATPAF1 EIF3G ATP5MG SMG8 UBE2J2 POLG2 SRSF9 ACAD9 EIF1AX CD300LB SV2A KLF6 TFB1M NSD1 TMEM82 COG3 SRRM2 PSENEN MTIF3 TTC14 OR10A3 DDX6 KCTD13 PDE12 PLA2G7 FAM81A LRRTM4 BAMBI COX20 RPL5 PIGP VPS53 SAR1A RNF25 THAP11 TMED2 MANF ATP9A RALA MAGOHB BRAT1 DDX39B ENPEP OLA1 PDSS2 LMBR1 AGAP1 PSMC2 PPME1 TPX2 EP300 ALG6 CDH2 BCL9L SOS1 MGA STEEP1 ZSWIM6 CITED2 SNRPB PTPA SCO1 RBM10 TRIM39 HNRNPC UBE2D2 SIAH1 CNOT10 YWHAE PTPN11 TRIP4 DPH5 EIF3F PDE5A SFXN4 AHSG TMED10 MYOM1 SNAI1 GATA4 COG5 SALL4 ELP2 RLIM GATA6 BMPR2 HDDC3 ADAM11 CYB5R4 COQ10B NDUFS1 F2RL3 USP34 TMEM165 GANAB COG2 DHX36 CNOT9 DMRTC1B EIF3H ZFC3H1 CUL2 NES HBS1L AIFM1 IL9R SMAD3 TTC1 CEP120 ZC3H13 AXIN2 CIMIP2B SSR2 STK40 ATF7IP TNPO1 BAG6 TMEM220 ADNP MIXL1 MBTD1 AMOTL2 ARID4B CWF19L1 VARS2 TIPRL UBA6 CCDC28B EVX1 NDC1 GLMP ACTR1A CTNNBL1 ACTR5 SCFD1 FHOD3 COG8 KCNJ5 MGLL HYPK SIRT6 KDM6A RASL11A SEC22A TAPT1 NUP188 DMTF1 PDAP1 ACSL3 UFM1 TRAIP

Column: NIHMS1525995-supplement-4.xlsx-4_Brunello_Z-score_gene-Negative_regulator_gene
Caption: Z-score cutoff (|Z-score| > 2) in both screens (Fig. 1d, Supplementary Fig. 2c and **Supplementary Data Set 1**)
Genes (449): ARID2 PALS1 PTPN21 BRK1 FUBP3 VCL CIPC SH2B2 C1GALT1C1 FURIN EMC7 PEX19 KCTD10 COPS8 ITM2C PFKFB3 KHSRP ZNF592 HAUS3 NKX1-2 HEPACAM2 CBX4 ARL3 VN1R2 KRTAP4-7 METAP2 TADA2B MROH2B EML5 SBNO1 CEP152 PFKM CCDC136 YBX2 MED24 PIK3C3 SEZ6L ACVR1 UBA7 GOLGA3 MAP7 ZNF706 SEMA3G TF TRABD2A LRIG1 PGAP6 HUNK RBPMS2 WDR38 SERPINF2 HTT LTBP3 POC1A SLC26A1 TMEM95 SIRT4 UBR3 DLG3 SLC26A11 MRTFA CCDC9 MCRS1 EFEMP1 PPP6C IL36G SCRN2 MND1 LAT STX8 PIAS4 ZMYND8 EIF4ENIF1 GJB7 GRHL1 TEAD1 LSP1 TMEM59L OR5P2 ARID3A NHLRC2 RAB7A DCAF7 OR52I1 TPH2 BLM PSG9 CENPN SEC61B ACAT2 DPP9 ALDH18A1 CENPU OXA1L GBX2 TJP3 ZC3H18 ATPSCKMT PROX2 SMIM1 PMEPA1 RNASE2 CBX2 ZNF462 ZNF689 ARID1B SS18 PPAN-P2RY11 MAPKAP1 AKT1 C12orf43 PHC3 RHNO1 RBMS1 LBHD1 RAPGEF1 POLR2A FGF21 PRAM1 PTCRA PKM POLR1H MCM3 ZNF576 TADA2A CDKAL1 ATXN7L3 IPO11 RARG LZTR1 CBX1 DND1 HSPH1 SNF8 PRF1 VAV2 TTBK1 TAGAP ZNF843 MRPS18B USP22 CTBP2 ITK GPR37L1 CCDC14 OTOR LCN1 ORM1 OR10G9 ARID1A CD79B F8A2 SMTNL1 FERMT2 DNAAF19 PCGF2 TENT4A MAP2K4 F8A3 ALOX15 UBAP2L INHA ENTREP2 H2AZ1 TRIM40 TRIM39-RPP21 GALR1 PDCL DPY19L2 CRYGC SDC3 PKP3 HDDC2 AP1G1 TAF12 LRRC46 KLHL17 SPIDR ANKLE2 TFAP2C RFWD3 SCGN PMM2 CTNNA1 MMP14 MCM8 MARK2 PYCARD CTBP1 FNDC5 TAF6L L3MBTL4 TBX6 WDR7 MAP3K7 ZMAT5 AFDN RAD23B S100PBP S100A5 MUC20 RSU1 BECN1 CCDC6 PRSS56 HEMK2 ZGLP1 ANKRD66 MRPL13 VDAC1 MSX1 KRTCAP2 SLC45A4 RASGEF1B LDLRAD4 RSF1 FANCF JAML VWA7 HAX1 POLK TLE3 RBCK1 ERI1 SYNM FAM3C MESD C19orf12 DCTN1 EIF2B4 PRDM7 TESK2 HAND1 FBXO42 VPS33B ZKSCAN4 KREMEN2 KIF22 OR51A4 TFDP2 BAZ2A FAM209A COX4I2 CNOT7 ARLN OR2Z1 HERC2 UBE2G1 MANBAL MRGBP SMARCE1 SPPL3 PFKFB4 CA5A P4HA3 C18orf54 IGF1R CGN DMPK MOGAT2 GBP6 RIPPLY2 CTU1 CLK2 COPS3 GNG5 CYP24A1 TAF13 AP5S1 UNC5C GPR142 LZTFL1 LUC7L TRERF1 KRTAP19-1 WDR90 FAAH2 EED C6orf47 TPR CCNK GPR62 HPCA KATNBL1 HOXA7 KISS1 NPC1L1 SIGLEC15 E2F5 JUN GTF3C6 FAM13C TAF5L VPS16 GNMT CDKN1B DENND3 APOBEC3G PCDHB13 TBATA SELENOK AQR CENATAC LDHA ZIC3 PHF1 GLE1 BTG3 TENM4 UBE2A SMAD1 NCDN SFSWAP SCG5 SMARCAD1 OR5H15 SPIB TP53BP2 SEC62 DLGAP2 CREG1 DUS3L TEKT2 SUPT20H PABIR1 MRTFB SH3BGRL2 ZNF483 TBL1XR1 ESRP2 MEF2B ALDH16A1 IFT20 SRCIN1 SNX22 MAPK8 RNF2 UROS CRKL SIL1 DNAJC13 MED23 FOXM1 ITGB5 FAM151A LMX1B SMARCC1 RMI2 PLEKHO1 TADA3 PDCD5 TMEM179B UBFD1 FOXE1 ANKRD52 LRRN2 PHLDB1 TMPRSS11A PHGDH RXFP2 CTNND1 CDK10 BHLHE40 KCNJ4 ZNF140 RNF183 ADCY6 CRHR1 SLC24A3 MAP3K1 ZBTB48 MAP2K7 CERS1 KLHL22 MED16 YRDC TMEM125 TOR1AIP2 FAM107A ZPBP MESP1 SMC4 BCOR FABP3 SLC25A35 ZNF446 ESPL1 HSPA9 RAB35 RDH16 GEMIN5 BABAM1 FAM217A SFXN5 PLGLB1 SGF29 GIMAP1-GIMAP5 EMC9 PLEKHM2 AIMP2 ESRRA E2F4 RBM34 RAPH1 RCCD1 UBE2T DET1 TMEM160 SP1 MSL3 USH1C WASHC2C NELL2 THOC6 HNRNPD TOP3B TMOD1 F11R ZP1 MEP1B PAX5 DLG5 LCE1F KANSL2 CD9 MTF2 CD24 TALDO1 SUZ12 KAT2A FAM222A LMNB2 PPM1E EEF2K PODN CAMK2D KLF16 ING5 TCN2 ANKRD65 GABRA1 ZNF444 SPIRE2 TRMT9B KCNK18 TADA1 ACTB LRIG3 F8A1

Column: NIHMS1525995-supplement-4.xlsx-5_overlapping_hits-Z_2_positive_regulator_hits
Caption: Z-score cutoff (|Z-score| > 2) in both screens (Fig. 1d, Supplementary Fig. 2c and **Supplementary Data Set 1**)
Genes (35): ETV1 DNAJC24 TAOK1 ACVR1B UBA5 SOX17 MAPK1 PTPA VRTN ELOA STAG2 IPO8 CTNNB1 MIXL1 SIN3B FOXH1 MED12 ACVR2B SMAD2 DPH6 PTPN14 EOMES GATA6 NDUFB9 SMAD4 TGFBR1 BAG6 NUP188 SCO1 ARID4B KDM6A POU2F1 KDM1A RARA PCBP2

Column: NIHMS1525995-supplement-4.xlsx-5_overlapping_hits-Z_-2_negative_regulator_hits
Caption: Z-score cutoff (|Z-score| > 2) in both screens (Fig. 1d, Supplementary Fig. 2c and **Supplementary Data Set 1**)
Genes (28): SMARCC1 ZNF462 SUPT20H RBPMS2 ITGB5 EED MAP2K4 MAP2K7 KAT2A MRTFA ARID1B MAPK8 ING5 NHLRC2 CCDC6 MAP3K7 CRKL RSF1 ARID1A MAP3K1 JUN DET1 DPP9 SS18 PABIR1 DMPK GLE1 SPIRE2

Column: NIHMS1525995-supplement-4.xlsx-5_overlapping_hits-FDR_0_05_positive_regulator_hits
Caption: Z-score cutoff (|Z-score| > 2) in both screens (Fig. 1d, Supplementary Fig. 2c and **Supplementary Data Set 1**)
Genes (21): DPH6 ACVR1B MAPK1 NUP188 SMAD2 KDM6A TAOK1 ARID4B FOXH1 MIXL1 GATA6 L3MBTL3 MED12 ACVR2B SOX17 EOMES SMAD4 BAG6 CTNNB1 DNAJC24 TGFBR1

Column: NIHMS1525995-supplement-4.xlsx-5_overlapping_hits-FDR_0_05_negative_regulator_hits
Caption: Z-score cutoff (|Z-score| > 2) in both screens (Fig. 1d, Supplementary Fig. 2c and **Supplementary Data Set 1**)
Genes (6): MAP2K4 CCDC6 JUN ARID1A MAP3K1 MAP2K7
